Paper: PMC13230847
Source: Rummagene, which extracts columns of genes from supplementary tables. Genes are given as human symbols even where the study used another organism, and not in the table's order.

Column: 41514_2026_370_MOESM2_ESM.xlsx-table2-CellAge
Genes (276): AAK1, ABI3, ACLY, ADCK5, AGT, AKR1B1, AKT1, ALOX15B, AR, ARPC1B, ASF1A, ASPH, ATF7IP, ATM, AURKA, AXL, BAG3, BCL6, BHLHE40, BLK, BLVRA, BMI1, BRAF, BRCA1, BRD7, BTG3, CAV1, CAVIN1, CBX7, CBX8, CCN1, CCND1, CDK1, CDK18, CDK2AP1, CDK4, CDK6, CDKN1A, CDKN1B, CDKN1C, CDKN2A, CDKN2AIP, CDKN2B, CEBPB, CENPA, CHEK1, CIP2A, CKB, CPEB1, CSNK1A1, CSNK2A1, CTNNAL1, CXCL1, CXCL8, DDB2, DEK, DGCR8, DHCR24, DHX9, DLX2, DPY30, DUSP16, DUSP3, E2F1, EHF, ENDOG, EPHA3, ERRFI1, ETS1, ETS2, EWSR1, EZH2, FASTK, FBXO31, FOS, FOXM1, FOXO3, FXR1, G6PD, GAPDH, GATA4, GKN1, GLB1, GNG11, GRK6, HDAC1, HDAC4, HEPACAM, HIVEP1, HJURP, HK3, HMGB1, HRAS, HSPA5, HSPB2, ID1, ID4, IFNG, IGFBP1, IGFBP3, IGFBP5, IGFBP6, IL1A, ING1, ING2, IRF3, IRF5, IRF7, ITGB4, ITPK1, ITPKB, ITSN2, KCNJ12, KDM4A, KDM5B, KL, KSR2, LATS1, LEO1, LGALS3, LIMA1, LIMK1, MAD2L1, MAGEA2, MAGOH, MAGOHB, MAP2K1, MAP2K2, MAP2K3, MAP2K6, MAP2K7, MAP3K6, MAP3K7, MAP4K1, MAPK12, MAPK14, MAPKAPK5, MAST1, MATK, MCL1, MCRS1, MDH1, MECP2, MMP9, MOB3A, MORC3, MVK, MXD4, MYC, MYLK, NADK, NANOG, NDRG1, NEK1, NEK4, NEK6, NFE2L2, NINJ1, NOTCH3, NOX4, NR2E1, NTN4, NUAK1, OTX2, P3H1, PAK4, PATZ1, PBRM1, PCGF2, PDCD10, PDIK1L, PDPK1, PDZD2, PEBP1, PEX19, PIAS4, PIK3C2A, PIK3R5, PIM1, PKM, PLA2R1, PML, PMVK, PNPT1, POT1, POU5F1, PPM1B, PPM1D, PRKCD, PRKCH, PRMT6, PROX1, PRPF19, PSMB5, PSMD14, PTTG1, RAD21, RAF1, RB1, RBP2, RBX1, RNASEL, RPS6KA6, RSL1D1, RUNX1, RUVBL2, SELENOH, SENP1, SENP2, SENP7, SERPINE1, SFN, SGK1, SIK1, SIN3B, SIRT1, SIRT6, SIX1, SLC13A3, SLC16A7, SMARCA4, SMARCB1, SMG1, SMURF2, SNAI1, SOCS1, SOD1, SORBS2, SOX2, SOX5, SP1, SPIN1, SPOP, SRC, SREBF1, SRSF1, STAT5B, STK32C, STK40, SUPT5H, SYK, TACC3, TBX2, TERF2, TERT, TFAP4, TFDP1, TGFB1I1, TLR3, TMSB4X, TNFSF13, TNFSF15, TOP1, TP53, TP63, TPR, TRIM28, TRPM8, TXN, TXNIP, TYK2, UBTD1, USP1, VEGFA, VENTX, WNT16, WNT2, WRN, WT1, WWP1, XAF1, YAP1, YPEL3, ZFP36, ZMAT3, ZNF148

Column: 41514_2026_370_MOESM2_ESM.xlsx-table2-ASIG
Genes (1101): A2M, AAK1, ABCA8, ABI3, ABL1, ACADVL, ACD, ACLY, ADAMTS5, ADCK5, ADCY5, ADIPOR2, ADPGK, AFF4, AGO1, AGO3, AGO4, AGPAT2, AGT, AGTR1, AIFM1, AKR1B1, AKT1, AKT1S1, AKT3, ALDH1A3, ALDH3A2, ALG6, ALOX15B, AMBRA1, ANAPC1, ANAPC10, ANAPC11, ANAPC15, ANAPC16, ANAPC2, ANAPC4, ANAPC5, ANAPC7, ANP32B, ANXA3, ANXA5, AOPEP, APEX1, APLP1, APOC3, APOD, APOE, APOL1, APOL3, APP, APTX, AR, ARG2, ARHGAP1, ARL6IP4, ARPC1B, ARRDC4, ASF1A, ASPH, ATF2, ATF3, ATF7IP, ATG10, ATG12, ATG13, ATG14, ATG16L1, ATG3, ATG4A, ATG5, ATG7, ATM, ATOSB, ATP5PO, ATR, AURKA, AXL, B2M, B4GALT7, BACE1, BAG3, BAK1, BATF2, BAX, BCL2, BCL2L12, BCL2L2, BCL6, BDNF, BECN1, BGLAP, BHLHE40, BIRC3, BLCAP, BLK, BLM, BLOC1S3, BLVRA, BMAL1, BMI1, BMP2, BMPR1A, BRAF, BRAP, BRCA1, BRCA2, BRD7, BSCL2, BTG3, BTN1A1, BUB1B, BUB3, C14orf93, C18orf32, C1QA, C1QB, C1QC, C2orf42, C3, C4A, C7, CABIN1, CACNA1A, CALR, CAT, CATSPERG, CAV1, CAVIN1, CBX2, CBX4, CBX6, CBX7, CBX8, CCDC174, CCDC34, CCDC59, CCDC85B, CCL3, CCN1, CCN2, CCNA1, CCNA2, CCND1, CCND2, CCND3, CCNE1, CCNE2, CD163L1, CD44, CD82, CDC16, CDC23, CDC25B, CDC26, CDC27, CDC42, CDC50A, CDHR4, CDK1, CDK18, CDK2, CDK2AP1, CDK4, CDK6, CDK7, CDKN1A, CDKN1B, CDKN1C, CDKN2A, CDKN2AIP, CDKN2B, CDKN2C, CDKN2D, CEBPA, CEBPB, CENPA, CETP, CGAS, CHEK1, CHEK2, CHMP5, CHPF2, CIP2A, CISD2, CITED2, CKB, CLDN1, CLIC4, CLIP1, CLOCK, CLTB, CLU, CNR1, COL10A1, COL17A1, COL1A1, COL1A2, COL3A1, COQ7, COX7A1, CPEB1, CREB1, CREBBP, CREG1, CRYAB, CRYZL1, CSNK1A1, CSNK1E, CSNK2A1, CTC1, CTF1, CTNNAL1, CTNNB1, CTSS, CXCL1, CXCL14, CXCL2, CXCL8, CYP1B1, CZIB, DBN1, DCLK1, DDA1, DDB2, DDIT3, DEK, DERL1, DGAT1, DGCR8, DGKA, DHCR24, DHPS, DHRS7, DHX9, DIO2, DLL3, DLX2, DNAI3, DNAI4, DNAJA3, DPY30, DUSP16, DUSP3, DUSP6, DYNC2I2, DYNLT3, E2F1, E2F2, E2F3, ECRG4, EED, EEF1A1, EEF1E1, EEF2, EEFSEC, EFCAB14, EFEMP1, EGF, EGFR, EGR1, EHF, EHMT1, EHMT2, EIF2S2, EIF5A2, ELMOD1, ELN, EMD, ENDOG, EP300, EP400, EPHA3, EPOR, EPS8, ERBB2, ERCC1, ERCC2, ERCC3, ERCC4, ERCC5, ERCC6, ERCC8, ERF, ERRFI1, ESM1, ESR1, ETS1, ETS2, EWSR1, EZH2, F3, FAM234B, FAS, FASTK, FBXO31, FBXO5, FCGR2A, FCGR2B, FEN1, FGF21, FGF23, FGFR1, FH, FILIP1L, FKBP8, FLT1, FN1, FOS, FOXD4L1, FOXM1, FOXO1, FOXO3, FOXO4, FXR1, FZR1, G6PD, GABARAP, GABARAPL1, GABARAPL2, GABBR2, GAPDH, GATA4, GBE1, GBP2, GBX2, GCA, GCLC, GCLM, GDF11, GFAP, GFY, GH1, GHR, GHRH, GHRHR, GKN1, GLB1, GMFG, GMPR, GNG11, GNS, GOT1, GPN3, GPNMB, GPR155, GPX1, GPX4, GRB2, GRK6, GRN, GSK3A, GSK3B, GSN, GSR, GSS, GSTA1, GSTA4, GSTP1, GTF2H2, GUK1, H1-0, H1-1, H1-2, H1-3, H1-4, H1-5, H2AB1, H2AC14, H2AC18, H2AC19, H2AC20, H2AC4, H2AC6, H2AC7, H2AC8, H2AJ, H2AX, H2AZ1, H2AZ2, H2BC1, H2BC10, H2BC11, H2BC12, H2BC12L, H2BC13, H2BC14, H2BC15, H2BC17, H2BC21, H2BC26, H2BC3, H2BC4, H2BC5, H2BC6, H2BC7, H2BC8, H2BC9, H3-3A, H3-3B, H3-4, H3C1, H3C10, H3C11, H3C12, H3C13, H3C14, H3C15, H3C2, H3C3, H3C4, H3C6, H3C7, H3C8, H4C1, H4C11, H4C12, H4C13, H4C14, H4C15, H4C16, H4C2, H4C3, H4C4, H4C5, H4C6, H4C8, H4C9, HAUS4, HAUS5, HBA1, HBG1, HBG2, HBP1, HBS1L, HCST, HDAC1, HDAC2, HDAC3, HDAC4, HELLS, HEPACAM, HERC5, HESX1, HIC1, HIF1A, HIRA, HIVEP1, HJURP, HK3, HLA-G, HMGA1, HMGA2, HMGB1, HMGB2, HMGN2, HNRNPA1, HNRNPM, HNRNPR, HOXB7, HOXC4, HPS5, HRAS, HSD17B2, HSF1, HSP90AA1, HSPA1A, HSPA1B, HSPA2, HSPA5, HSPA8, HSPA9, HSPB2, HSPD1, HTATIP2, HTRA2, HTT, ICAM1, ID1, ID2, ID4, IFI16, IFI27, IFIT1, IFIT2, IFNB1, IFNG, IGF1, IGF1R, IGF2, IGFBP1, IGFBP2, IGFBP3, IGFBP4, IGFBP5, IGFBP6, IGFBP7, IGSF3, IKBKB, IL1A, IL1B, IL2, IL24, IL2RG, IL3, IL32, IL33, IL6, IL6R, IL6ST, IL7, IL7R, ING1, ING2, INHBA, INS, INSR, IPCEF1, IRF1, IRF3, IRF5, IRF7, IRS1, IRS2, ISG15, ISG20, ITGAM, ITGB1BP2, ITGB4, ITPK1, ITPKB, ITSN2, IVNS1ABP, JAK2, JCAD, JCHAIN, JMJD7, JUN, JUND, KANTR, KAT5, KAT6A, KCNA3, KCNJ12, KDM4A, KDM5B, KDM6B, KIAA1671, KIR2DL4, KL, KLC1, KMT2A, KRAS, KSR2, LAMP1, LAMP2, LAPTM5, LATS1, LCAT, LDAF1, LEO1, LEP, LEPR, LGALS3, LGALS9, LIMA1, LIMK1, LIMS1, LITAF, LMNA, LMNB1, LRP10, LRP2, LYZ, MAD2L1, MAGEA2, MAGEA2B, MAGEB6, MAGOH, MAGOHB, MAMDC4, MAP1LC3A, MAP1LC3B, MAP1LC3C, MAP2K1, MAP2K2, MAP2K3, MAP2K4, MAP2K6, MAP2K7, MAP3K3, MAP3K5, MAP3K6, MAP3K7, MAP4K1, MAP4K4, MAPK1, MAPK10, MAPK11, MAPK12, MAPK14, MAPK3, MAPK7, MAPK8, MAPK9, MAPKAPK2, MAPKAPK3, MAPKAPK5, MAPT, MARCHF5, MAST1, MATK, MAX, MCL1, MCRS1, MDH1, MDM2, MDM4, ME1, ME2, MECP2, MED1, MGST1, MIF, MINK1, MLH1, MLKL, MLST8, MME, MMP1, MMP14, MMP3, MMP9, MNT, MOB3A, MORC3, MOV10, MPEG1, MRE11, MRPS24, MSN, MSRA, MT-CO1, MT1E, MT1F, MTOR, MVK, MXD1, MXD4, MXI1, MYC, MYD88, MYLK, NADK, NANOG, NBN, NCOR1, NCOR2, NCSTN, NDN, NDRG1, NDUFA12, NDUFC1, NEK1, NEK4, NEK6, NEURL3, NFE2L1, NFE2L2, NFKB1, NFKB2, NFKBIA, NGF, NGFR, NINJ1, NKIRAS1, NME2, NOG, NOL3, NOTCH3, NOX4, NPC2, NPM1, NR2E1, NR3C1, NRF1, NRG1, NRM, NSMCE2, NT5C, NTAQ1, NTN4, NUAK1, NUDT1, NUP62, OASL, OPA1, OPTN, OTX2, OVGP1, P3H1, P4HA2, PAK4, PAM, PAPPA, PARP1, PATZ1, PAWR, PBRM1, PCGF2, PCIF1, PCK1, PCMT1, PCNA, PCSK6, PDCD10, PDCD4, PDGFB, PDGFRA, PDGFRB, PDHA1, PDIK1L, PDK1, PDLIM1, PDP2, PDPK1, PDZD2, PEA15, PEBP1, PEX19, PEX5, PHC1, PHC2, PHC3, PIAS4, PIK3C2A, PIK3C3, PIK3CA, PIK3CB, PIK3CG, PIK3R1, PIK3R5, PIM1, PIN1, PKM, PLA2G4C, PLA2R1, PLAT, PLAU, PLCG2, PLK2, PLK3, PLOD1, PLXNA3, PMAIP1, PMCH, PML, PMVK, PNPT1, POFUT2, POLA1, POLB, POLD1, POLG, PON1, POT1, POU1F1, POU5F1, PPARA, PPARG, PPARGC1A, PPM1B, PPM1D, PPP1CA, PPP2R5B, PRDX1, PRELP, PRKCA, PRKCD, PRKCH, PRKDC, PRMT6, PROP1, PROX1, PRPF19, PSEN1, PSMB5, PSMD11, PSMD14, PSTPIP2, PTCHD4, PTEN, PTGES3, PTGS2, PTK2, PTK2B, PTPN1, PTPN11, PTTG1, PYCR1, R3HCC1L, RAB13, RAB31, RAB5B, RABGGTA, RAC1, RAD21, RAD50, RAD51, RAD52, RAE1, RAF1, RAI14, RAPGEF4, RASA3, RASSF3, RB1, RB1CC1, RBBP4, RBBP7, RBL1, RBL2, RBM10, RBM14, RBP2, RBX1, RECQL4, RELA, RET, RFPL4A, RGL2, RGN, RHOB, RICTOR, RIGI, RING1, RNASEL, RND3, RNF103, RNF111, RNF2, RNF213, ROMO1, RPA1, RPL7A, RPS27A, RPS6KA1, RPS6KA2, RPS6KA3, RPS6KA6, RRAS, RSL1D1, RSPO3, RTEL1, RUNDC1, RUNX1, RUVBL2, S100A11, S100A4, S100A6, S100B, SAMD9L, SARAF, SCMH1, SCOC, SDHC, SELENOH, SENP1, SENP2, SENP7, SERPINB2, SERPINE1, SERPING1, SFN, SFPQ, SGK1, SH3GLB1, SHC1, SIK1, SIM2, SIN3A, SIN3B, SIRT1, SIRT3, SIRT6, SIRT7, SIX1, SLC10A3, SLC13A1, SLC13A3, SLC16A14, SLC16A3, SLC16A7, SLC23A3, SLC25A45, SLC30A10, SLC39A1, SLC39A2, SLC39A3, SLC39A4, SLC4A4, SLC9A7, SLCO2B1, SMAD3, SMAD4, SMARCA4, SMARCB1, SMC5, SMC6, SMCO3, SMG1, SMPD1, SMURF2, SNAI1, SNCA, SNCG, SNRPA, SOCS1, SOCS2, SOD1, SOD2, SOD3, SORBS2, SOS1, SOX2, SOX5, SP1, SPARC, SPI1, SPIDR, SPIN1, SPOP, SPP1, SPRTN, SQSTM1, SRC, SREBF1, SRF, SRPX, SRPX2, SRSF1, SRSF2, SRSF4, SRSF7, SST, SSTR3, STAT1, STAT3, STAT5A, STAT5B, STK11, STK32C, STK38L, STK40, STUB1, STX3, SUMO1, SUN1, SUPT5H, SUZ12, SYK, TAC3, TACC3, TAF1, TAF13, TAF6, TAP1, TBP, TBX2, TBX3, TCF3, TECR, TERF1, TERF2, TERF2IP, TERT, TES, TFAP2A, TFAP4, TFDP1, TFDP2, TGFB1, TGFB1I1, THAP6, THAP7, THBS1, THOC6, TINF2, TLR3, TMCO6, TMED10, TMEM217, TMEM59, TMEM87B, TMSB4X, TNF, TNFAIP2, TNFAIP3, TNFRSF10C, TNFRSF18, TNFSF13, TNFSF13B, TNFSF15, TNIK, TNRC6A, TNRC6B, TNRC6C, TOLLIP, TOP1, TOP2A, TOP2B, TOP3B, TP53, TP53BP1, TP63, TP73, TPCN2, TPP2, TPR, TPRG1L, TRA2B, TRAP1, TRAPPC12, TRIM28, TRIM35, TRNAU1AP, TRPM8, TRPV1, TSPAN12, TSPAN13, TSPYL5, TWIST1, TXN, TXNIP, TYK2, UBA52, UBB, UBC, UBE2C, UBE2D1, UBE2E1, UBE2I, UBE2S, UBE4B, UBN1, UBTD1, UCHL1, UCP1, UCP2, UCP3, UFM1, UGT2B15, ULK1, ULK3, UQCRC1, USF2, USP1, UVRAG, VAMP8, VASH1, VAT1, VCP, VEGFA, VENTX, VIM, VTN, VWF, WFDC1, WNT1, WNT16, WNT2, WRN, WT1, WWP1, XAF1, XPA, XRCC5, XRCC6, YAP1, YBX1, YPEL3, YWHAZ, ZBTB12, ZBTB7A, ZDHHC12, ZFP36, ZFYVE1, ZKSCAN3, ZMAT3, ZMIZ1, ZMPSTE24, ZNF148, ZNF2, ZNF277, ZNF354A, ZNF490, ZNF564, ZNF628, ZNF674, ZNFX1, ZNHIT1

Column: 41514_2026_370_MOESM2_ESM.xlsx-table2-SenUp
Genes (520): ABCA3, ABHD4, ACYP2, ADAM19, ADAM23, ADAMTS5, ADIPOR1, AHCYL2, AHNAK2, AK3, AKR1B1, AMPD3, ANGPT1, ANGPTL4, ANKRD1, ANKRD29, ANO10, ANTXR1, ANXA4, AOX1, APH1B, APLP1, APOL2, APP, ARF4, ARHGAP29, ARHGEF3, ARHGEF37, ARL15, ARMC9, ARMCX3, ARRDC4, ASAH1, ATG4A, ATOSA, ATOSB, ATP10D, ATP2B4, ATP6AP1, ATP6AP2, ATP6V0A4, ATP6V0C, ATP6V0D1, ATP6V0E1, ATP6V1A, ATP6V1G1, BAIAP2L1, BLCAP, BPGM, BRI3, BSDC1, BTC, BTG2, C11orf96, C19orf18, C1orf198, C3, C5orf46, CALCOCO1, CALD1, CAP2, CAV2, CAVIN4, CBX7, CCDC9B, CCN2, CCND1, CCND2, CCNG1, CD163L1, CD36, CD81, CDC50A, CDH10, CDKN1A, CDKN2A, CDKN2B, CERCAM, CHPF2, CITED2, CLDN1, CLIP3, CLN8, CMYA5, CNN1, CNNM2, COBLL1, COL8A1, COQ10B, COX7A1, COXFA4L3, CPA4, CPPED1, CPQ, CREBRF, CREG1, CRYAB, CRYL1, CTSA, CTSB, CTSD, CTSF, CTSZ, CXCL10, CYB561A3, CYB5D2, CYB5R1, CYFIP2, CYP2U1, CYSTM1, DAB2, DAGLB, DCBLD1, DDA1, DDAH1, DDB2, DGKA, DHRS1, DHRS3, DHRS7, DIO2, DKK3, DNAAF11, DNAI3, DNAJB4, DNAJB9, DNASE1L1, DNER, DPP4, DPYSL4, DRAM1, DUSP10, DUSP3, DUSP6, DYNLRB2, DYNLT3, EDEM2, EDIL3, EDN1, EFEMP1, ELL2, EMC7, ENC1, EPAS1, EPHA4, ETV7, F3, FAM219A, FAM43A, FANK1, FAS, FAT1, FAXDC2, FBXL20, FBXO32, FBXO6, FGF2, FHL1, FILIP1L, FLNC, FN1, FNDC3B, FNDC4, FOLR3, FRMD6, FRY, FTH1, FUCA1, FZD8, GABARAP, GABARAPL1, GADD45A, GALNT5, GAS6, GASK1B, GBA1, GDE1, GDF15, GFPT1, GINM1, GLB1, GLMP, GLRX, GLS, GM2A, GNPTG, GOLGB1, GPC1, GPER1, GPNMB, GPR137B, GPR155, GRINA, GRN, H1-2, H2AC6, H2BC12, H2BC21, H2BC5, H4C8, HAGH, HDAC9, HEG1, HERC6, HEXB, HHAT, HLA-B, HSPB8, HTRA1, ICAM1, IDS, IFI27, IFI6, IFIH1, IFIT1, IFIT2, IFIT3, IFITM3, IGF2R, IGFBP3, IGFBP5, IGFBP7, IGIP, INA, INPP5D, IPO13, IRAG1, ISCU, ISG15, ITFG1, ITGA2, ITGAV, ITGB5, ITM2B, ITPRIPL2, JMY, KCNJ2, KCNMB4, KCNN2, KCTD16, KCTD4, KIAA0930, KIAA1191, KIF3C, KLHL24, KRTAP1-5, L1CAM, LACC1, LAMB2, LAMC1, LIMCH1, LINGO2, LIPA, LMBRD2, LMCD1, LMOD1, LOX, LOXL2, LPCAT2, LRP1, LRP10, LRP12, LRPAP1, LRRN3, LUM, MAMDC2, MAN1B1, MAN2B2, MANBA, MANSC1, MAP1LC3B, MAP3K7CL, MAPRE3, MASP1, MAST3, MCFD2, MCOLN1, MDM2, MEST, MFGE8, MFSD1, MFSD11, MGARP, MLLT11, MMP12, MMP3, MPC2, MRAS, MX1, MXD4, MXI1, MXRA7, MYLK, MYOZ2, NABP1, NAP1L3, NAP1L5, NBEAL1, NCKAP5, NCSTN, NDRG1, NEXN, NIPAL3, NPC2, NPDC1, NRBP2, NTN4, NUAK1, NXPE3, OGFRL1, OPN3, OPTN, ORMDL3, OSTM1, OTUD1, P2RX5, P3H2, P4HA2, PAM, PAMR1, PAPSS2, PCDH10, PCDHB16, PCDHB2, PCDHB8, PCNX1, PCYOX1, PDCD1LG2, PDK2, PEA15, PERP, PGAP3, PGM2L1, PGRMC2, PHTF2, PIGZ, PIK3IP1, PIK3R3, PINK1, PIP4K2C, PLA2G15, PLA2G4C, PLAAT4, PLAT, PLCB4, PLEKHA1, PLOD1, PLOD2, PLPP4, PLSCR4, PLXDC2, PLXNA3, PNRC1, PODXL, POMGNT1, PPP1R3C, PRAF2, PREPL, PRICKLE2, PRNP, PRPS1, PRRG1, PRSS23, PSG1, PSG2, PSG4, PSG5, PSG6, PSG7, PSG9, PSTPIP2, PTPRK, PTPRM, RAB11FIP5, RAB40B, RAB6B, RAI14, RBM24, REEP5, RETSAT, RHBDD2, RHOU, RIGI, RIMS1, RIN2, RIOK3, RND3, RNF103, RNF11, RRAS, RRM2B, SAMD12, SAMD9, SAMD9L, SAMTOR, SARAF, SAT1, SCD5, SCG2, SCUBE3, SELENOM, SELENOW, SEMA3C, SEMA6A, SERINC1, SERINC2, SERINC3, SERPINB2, SERPINI1, SESN1, SGIP1, SGSH, SH3PXD2A, SHC4, SIL1, SIPA1L1, SLC16A3, SLC17A5, SLC1A1, SLC20A2, SLC25A20, SLC25A4, SLC25A45, SLC31A2, SLC35F5, SLC43A2, SLC44A2, SLC46A3, SLC9A7, SLFN12, SMPD1, SMURF2, SNPH, SORT1, SOX4, SP110, SPARC, SPATA18, SQOR, STAT1, STC1, STC2, STS, STX12, STYK1, SUGCT, SULF1, SULF2, SVIL, SYNGR1, SYNGR2, SYT1, TAF13, TANC1, TANGO2, TAP1, TAPBP, TBC1D19, TBC1D9, TCTN3, TGFB2, TGM2, TGOLN2, THBS1, TIGAR, TIMP2, TIMP3, TLR3, TM2D1, TM7SF3, TMBIM1, TMEM106B, TMEM127, TMEM131, TMEM178B, TMEM217, TMEM35A, TMEM45A, TMEM47, TMEM59, TMEM9B, TMTC1, TNFRSF10B, TNFRSF10D, TNFRSF21, TNFSF10, TOB1, TP53INP1, TPM1, TPM2, TPRG1L, TRIM22, TRPV2, TSC22D1, TSPAN11, TSPAN13, TUBG2, TVP23B, TXNIP, UBE2H, UBR3, UCHL1, ULBP2, USP53, VAMP2, VKORC1, VPS41, WDR26, WDR47, WFS1, WNT5A, YPEL5, ZBTB20, ZBTB4, ZFAND5, ZFYVE1, ZMAT3, ZNF582, ZNF610, ZNFX1

Column: 41514_2026_370_MOESM2_ESM.xlsx-table2-SigRS
Genes (1296): ABCA13, ABCB1, ABCF3, ABHD13, ABHD6, ABRAXAS1, ACAD10, ACAD8, ACADVL, ACBD7, ACER2, ACOT2, ACP6, ACRV1, ACSM4, ACTR5, ADAM28, ADCY10, ADCY3, ADCY6, ADGRA2, ADGRE5, ADGRV1, ADH5, ADIPOR1, ADPGK, ADTRP, AGAP9, AGPAT1, AGPAT3, AHCYL2, AK1, AKAP10, AKAP5, AKIRIN1, AKR1B1, ALAS1, ALG10, ALKBH6, ALKBH8, ALOX15B, AMBRA1, AMN1, AMOTL2, AMPD3, AMPH, ANAPC4, ANGEL2, ANGPTL4, ANKRD28, ANKRD42, ANKRD50, ANO10, ANXA2R, AOC2, AP1S1, APBA3, APCDD1, APLP1, APLP2, APMAP, APOC1, AR, ARF3, ARF5, ARFGAP2, ARFGEF3, ARFRP1, ARHGAP17, ARHGAP32, ARHGAP33, ARHGAP35, ARHGAP42, ARHGDIG, ARHGEF17, ARID1B, ARID2, ARID5B, ARL13A, ARL13B, ARL8B, ARL9, ARMC5, ARSL, ASCC1, ASXL1, ATAD2B, ATF6, ATG2A, ATG4A, ATG4B, ATG9A, ATL3, ATN1, ATOSB, ATOX1, ATP13A2, ATP1A3, ATP1B3, ATP23, ATP2C1, ATP6V0B, ATP6V1E1, ATP6V1F, ATP6V1G1, ATP6V1H, ATRN, AUP1, AUTS2, B3GALT2, B4GALNT2, B4GALT7, BAHCC1, BCAM, BCAP29, BCAP31, BCKDHB, BCL10, BCL2, BCL2L1, BCL2L2, BCL2L2-PABPN1, BCL9, BECN1, BEST3, BICD2, BICRA, BLTP2, BNC2, BNIP2, BOD1, BPGM, BPNT2, BRAP, BRF2, BRK1, BRSK1, BTBD10, BTBD7, BTN2A1, BTRC, BUD23, C14orf93, C1GALT1, C1QL1, C1QL3, C22orf15, C22orf23, C2CD2L, C2CD5, C2orf66, C2orf72, C3, C3orf70, C4orf46, C5orf46, C8orf88, C9orf50, C9orf78, CA7, CADPS2, CALML6, CALU, CALY, CAMK2B, CAMK4, CASKIN1, CASP8, CASP8AP2, CAVIN3, CCDC107, CCDC12, CCDC47, CCDC62, CCDC68, CCDC71, CCDC8, CCDC89, CCDC91, CCDC97, CCDC9B, CCND1, CCNE1, CCR7, CD163L1, CD177, CD37, CD44, CDADC1, CDC16, CDC23, CDC42BPB, CDC42EP1, CDC50A, CDH11, CDH4, CDKAL1, CDKL1, CDKL5, CEBPZOS, CELF5, CELSR1, CENPC, CENPT, CEP162, CEP41, CEP57, CEP72, CEP78, CERS2, CERS5, CFAP298, CFAP96, CGGBP1, CGRRF1, CHCHD5, CHM, CHMP4B, CHMP5, CHPF2, CHRDL1, CHST12, CIAO1, CISH, CITED4, CLCN3, CLDN16, CLEC14A, CLPTM1, CLTB, CMAS, CMPK1, CNIH1, CNIH3, CNN2, CNTLN, COG1, COG4, COG6, COMMD2, COQ10B, COQ4, COX14, COX20, COXFA4L3, CPD, CPEB4, CPM, CPNE3, CPS1, CPTP, CPXM1, CRACR2A, CREB3, CREB3L4, CREBBP, CRYL1, CSF2, CSGALNACT2, CSNK1A1, CSNK1D, CSRNP2, CSRP2, CTBP2, CTDSP2, CTNNA1, CTSS, CTSZ, CXXC1, CYB561, CYB561A3, DAB1, DAD1, DBR1, DCHS2, DCLRE1A, DCLRE1C, DCTN6, DDA1, DDB1, DDRGK1, DDX19B, DERA, DESI1, DET1, DFFB, DGAT2, DGKA, DGKQ, DHRS4, DHRS4L2, DHX32, DKK2, DLG3, DLGAP4, DMC1, DNAAF1, DNAJB1, DNAJC16, DNAJC22, DNAJC3, DNAJC5, DNAJC6, DNAL1, DNASE1L1, DOCK11, DPAGT1, DPCD, DPH5, DPYSL3, DTNBP1, DUS3L, DUSP26, DYNC1LI2, DYNLT3, DYNLT4, DZIP1L, DZIP3, EAF1, ECM1, EDEM3, EDNRA, EFCAB5, EFCAB7, EFNB3, EGFL7, EHMT1, EIF3E, EIF4G3, ELF4, ELP1, ELP4, EMC3, EMC7, EME2, EML2, ENC1, ENGASE, EPC1, EPGN, EPHB4, EPHB6, EPOP, ERBIN, ERCC6L2, EREG, ERMN, ERN1, ERO1A, ERP44, ERVMER34-1, ETAA1, EXOC8, EXOSC8, EXT2, EYA2, F2R, FAAP24, FADS2, FAM111A, FAM133B, FAM162A, FAM174A, FAM177A1, FAM219A, FAM234B, FAM3A, FAM3C, FANCC, FANCF, FARS2, FBN2, FBXO17, FBXO43, FBXO9, FBXW11, FBXW5, FCHSD1, FERMT2, FGF2, FHL3, FICD, FIG4, FIZ1, FKBP2, FKRP, FLNA, FMR1, FNDC4, FOCAD, FOLR3, FREM3, FRMD8, FSCN1, FUNDC2, FUZ, FZD8, G3BP2, G6PD, GAD1, GALNT1, GALR2, GAMT, GARRE1, GBA1, GBE1, GCKR, GCNA, GDF11, GDI1, GDNF, GET1, GFER, GFPT1, GIPC3, GLA, GLB1, GLI4, GLTP, GM2A, GMCL1, GMDS, GMIP, GOLIM4, GPR157, GPR162, GPR176, GPR19, GPR68, GPSM2, GRIN2A, GRIPAP1, GRK4, GRTP1, GSTM4, GSTM5, GTF2H2, GTF2H2C, GUCY1B1, GYS1, H3-3A, H3C2, H3C3, H3C8, HAAO, HACE1, HADHB, HAGHL, HAPSTR1, HBEGF, HDAC4, HDAC7, HDDC2, HEATR6, HECW2, HELQ, HEPHL1, HIC1, HIPK3, HK2, HKDC1, HM13, HMCN1, HMCN2, HMG20A, HMGCL, HMGN4, HMSD, HNRNPDL, HOXA6, HRCT1, HS2ST1, HSDL1, HSF2, HTR2A, HYAL2, IBA57, ICE1, ICE2, IDH2, IFI16, IFNAR2, IFNGR1, IFNGR2, IFT52, IFT54, IFT81, IFT88, IGF2R, IKBKG, IL12A, IL18BP, IL1RAP, ILKAP, ILRUN, ING3, INPP1, INTS12, INTS7, IPO13, IRAK1BP1, IRAK2, IREB2, IRF2, IRS1, ISCA1, ISY1, ITFG2, ITGA3, ITGB5, JADE1, JADE3, JKAMP, KAT5, KAT6A, KAT7, KATNAL1, KATNIP, KAZALD1, KCNC3, KCNH6, KCNJ15, KCNJ8, KCTD3, KDM8, KHDC4, KIAA1549, KIAA1671, KIAA1958, KIAA2013, KIF1C, KIF3B, KLC1, KLF2, KRAS, KRT34, KRTAP2-3, KTN1, KY, LAMA2, LAMTOR2, LARP6, LASP1, LBR, LCE2A, LCTL, LDAH, LDB2, LEMD2, LEMD3, LENG1, LGALS8, LGALS9, LHX4, LIAS, LIG4, LIPE, LIX1L, LMLN, LPAR4, LPCAT2, LPIN2, LRP12, LRRC34, LRRC4B, LRRC61, LSM6, LSM7, LSM8, LSMEM1, LTO1, LYPD6, MAB21L1, MACROH2A2, MAFF, MAGI3, MAML1, MAMSTR, MAN1B1, MAN2A2, MAP10, MAP1LC3B2, MAP2K6, MAP3K14, MAP3K7, MAP4K2, MAPK9, MARCKS, MAT2B, MBOAT7, MBTPS2, MCFD2, MCOLN1, MCRIP2, MDK, MED12, MED13L, MED16, MED20, MEI1, MEIS1, MEOX1, METAP1D, METTL18, METTL21A, MEX3A, MEX3B, MFF, MFN2, MIA2, MICALL2, MID1, MIEF1, MIGA1, MIIP, MINAR1, MINPP1, MKS1, MLLT10, MLLT11, MMRN2, MN1, MOSPD2, MOV10, MRGPRX3, MRPL34, MRPL41, MRPS14, MRPS30, MRS2, MRTFB, MSL2, MT-CO3, MT-CYB, MT-ND2, MT-ND4, MT-ND4L, MT-ND5, MT1G, MT1M, MT2A, MT3, MTCL1, MTDH, MTFR1L, MTM1, MTMR4, MTPN, MUTYH, MXRA8, MYH2, MYLK2, MYNN, MYOZ2, N4BP2, NAA10, NAA16, NAA30, NAALAD2, NAALADL1, NADK, NALF1, NAPA, NAPRT, NCBP3, NCDN, NCF2, NCK2, NCKIPSD, NDRG1, NDUFA1, NDUFA3, NECAB1, NECAP1, NEIL2, NEMP2, NFE2L3, NFIA, NFKBIE, NFXL1, NFYB, NFYC, NGDN, NGRN, NHSL1, NID2, NIPA1, NIPA2, NIPSNAP2, NKIRAS1, NLE1, NME6, NMI, NMNAT2, NNT, NOD1, NOL3, NOMO1, NOMO2, NOSTRIN, NOX5, NPAS4, NPEPPS, NPLOC4, NPRL2, NPTN, NR1H3, NR2C2, NSD1, NSRP1, NSUN3, NT5C, NTHL1, NTN1, NUBPL, NUDCD3, NUDT11, NUDT13, NUDT19, NUDT22, NUMB, OAT, OAZ1, OAZ3, OCLN, OCRL, ODR4, OGG1, OLAH, OLFML3, OSBPL7, OST4, P2RX5, P4HA2, PABPC5, PACC1, PADI2, PAFAH1B2, PARD6A, PARD6B, PARN, PATZ1, PAXIP1, PAXX, PCDHGA6, PCDHGA9, PCF11, PCIF1, PCM1, PCMT1, PCNP, PCOLCE, PCYT1A, PDE12, PDE6D, PDHX, PDLIM4, PDPK1, PDS5B, PECAM1, PEMT, PEPD, PEX19, PEX7, PFKM, PGAP6, PHC1, PHETA1, PHF14, PI16, PIGG, PIK3C3, PIM2, PINK1, PITPNA, PJA2, PKDCC, PLA2G15, PLAT, PLD6, PLEKHA4, PLEKHB2, PLEKHG2, PLEKHG3, PLK3, PLOD1, PLOD2, PLP1, PLPP3, PLRG1, PLXNA3, PMM2, POC5, POFUT1, POFUT2, POGK, POGLUT1, POLN, POLRMT, POMGNT1, PPFIA1, PPFIBP1, PPIL2, PPP1R12C, PPP2CB, PPP2R2A, PPP2R5E, PPP3CC, PPP6R2, PPWD1, PRAF2, PRDM1, PRDM12, PRDM5, PRDM6, PRDX2, PRIMPOL, PRKCD, PROSER1, PROSER2, PRPF38B, PRPH2, PRR7, PRSS23, PSG1, PSG2, PSG6, PSMG2, PTBP2, PTDSS1, PTGER2, PTGIR, PTMS, PTN, PTPMT1, PTPN1, PTPN11, PTPRO, PTPRR, PTPRZ1, PUDP, PXK, QRSL1, R3HCC1, RAB11A, RAB11FIP5, RAB18, RAB21, RAB22A, RAB27A, RAB3A, RAB3B, RAB3IP, RAB42, RAB7A, RABGGTA, RABIF, RAD51D, RAI14, RALGDS, RANBP3, RAP2B, RASL11B, RBAK, RBBP4, RBFA, RBFOX2, RBM15B, RBM18, RBM23, RBMS3, RBMXL1, RCOR2, RDH16, RER1, RFXAP, RGMA, RGMB, RGPD8, RGS12, RHBDF2, RHNO1, RIBC2, RMDN3, RMP24, RNASEH2B, RNF121, RNF138, RNF139, RNF144A, RNF181, RNF19B, RNF20, RNF224, ROR2, RORA, RPL21, RPL36A, RPL9, RPN1, RPS12, RPS9, RPUSD2, RRN3, RSBN1L, RTCA, RTL3, RUBCN, RUMY2, RUNDC1, RUNDC3B, S100A3, SACK1H, SAMD10, SAMD8, SAMTOR, SAT1, SAXO6, SBDS, SCAF1, SCAF8, SCAMP1, SCAMP3, SCARB1, SCD, SCLY, SCN3B, SCOC, SCYL1, SDCBP2, SDF2, SDHAF4, SEC11C, SEC24B, SEC24D, SELENOK, SELENOT, SENP2, SENP5, SENP7, SEPTIN4, SEPTIN6, SERPINE1, SERPINH1, SETD1B, SETD2, SETD3, SETD7, SETDB1, SETMAR, SF1, SF3A2, SFSWAP, SFXN2, SFXN4, SH2B2, SH3PXD2A, SHANK3, SHPRH, SHTN1, SIKE1, SIRPA, SIVA1, SKIC2, SKIDA1, SKP1, SKP2, SLC10A3, SLC12A6, SLC16A3, SLC20A1, SLC22A14, SLC25A20, SLC25A30, SLC25A39, SLC25A4, SLC25A43, SLC25A51, SLC27A4, SLC29A1, SLC2A13, SLC2A5, SLC2A8, SLC31A2, SLC33A2, SLC35E1, SLC35E4, SLC66A1, SLC6A13, SLC6A8, SLC9A1, SLCO3A1, SLFN11, SLFN13, SLU7, SMAD1, SMARCD1, SMARCE1, SMG7, SMG8, SMG9, SMIM13, SMIM26, SMIM3, SMO, SMURF2, SNCAIP, SNIP1, SNPH, SNRNP27, SNRNP70, SNX18, SNX25, SNX30, SOD2, SORBS3, SOWAHB, SOX11, SOX12, SP1, SPATA6, SPATA7, SPATS2L, SPCS1, SPECC1, SPG7, SPIN4, SPRED3, SPRYD3, SPTBN2, SPTLC3, SRBD1, SREK1, SRF, SRP14, SRPRB, SRR, SRRM3, SRSF10, SRSF5, SRSF6, SSR3, ST3GAL3, ST6GALNAC4, STAG1, STARD9, STC1, STK11IP, STK33, STN1, STUB1, STX16, STX4, SUCO, SUFU, SUSD6, SYT5, TAB1, TACR2, TADA1, TADA2B, TADA3, TAF13, TAF1C, TANGO2, TANGO6, TAOK2, TBC1D24, TBC1D32, TCF4, TCFL5, TCP11L1, TDRD3, TDRKH, TEAD1, TEAD2, TENT5B, TET1, TET2, TFAP2C, TFAP4, TGFB1I1, TGFBR3L, TGOLN2, THAP12, THEM5, THG1L, THOC1, THOC6, TIA1, TIGAR, TIGD2, TIPARP, TLCD1, TLL2, TM9SF1, TM9SF2, TM9SF3, TMCO1, TMCO6, TMED2, TMED3, TMED7, TMEM119, TMEM131, TMEM147, TMEM151A, TMEM167A, TMEM177, TMEM179B, TMEM18, TMEM200B, TMEM220, TMEM236, TMEM245, TMEM38B, TMEM41A, TMEM65, TMEM68, TMEM87B, TMEM92, TMPRSS7, TMTC3, TMTC4, TMX2, TNFRSF10D, TNFRSF19, TNFSF15, TNIP1, TNRC18, TNRC6A, TNRC6C, TNS2, TNS4, TOLLIP, TOM1, TOMM7, TOR1A, TOR1AIP2, TOR1B, TOR2A, TOR4A, TOX, TPM4, TRAF3, TRAK2, TRAPPC3, TRAPPC6B, TRDMT1, TREM1, TRIM23, TRIM24, TRIM29, TRIM8, TRIP6, TRMT5, TRO, TRPC3, TRPM8, TRPV2, TSEN34, TSHZ1, TSPAN1, TSPAN13, TSPAN18, TSPYL1, TSPYL2, TTC13, TTC7B, TTYH2, TULP3, TUSC2, TUT4, TWIST1, TXNDC11, UBA5, UBE2G2, UBE2I, UBE2Q1, UBE2W, UBE2Z, UBR3, UCHL3, UFM1, UIMC1, UPF3B, UPP1, UQCC2, UQCC3, URGCP, USP22, USP28, USP38, USP6NL, UTRN, UVRAG, VAT1L, VCF1, VKORC1, VPS18, VPS35L, VPS37A, VPS53, VSIG10, WARS2, WASF1, WASF2, WBP4, WDR26, WDR35, WDR44, WDR45B, WDR47, WDR70, WDR82, WWP1, XAB2, XDH, XIAP, XIRP1, XIRP2, XKR5, XYLT2, YJU2, ZBED5, ZBTB12, ZBTB24, ZBTB26, ZBTB43, ZBTB7A, ZC2HC1A, ZC3H3, ZC3H4, ZDHHC18, ZDHHC21, ZDHHC5, ZFAND2A, ZFHX4, ZFR, ZFYVE27, ZMYM4, ZNF140, ZNF180, ZNF184, ZNF214, ZNF22, ZNF239, ZNF268, ZNF273, ZNF28, ZNF280B, ZNF280D, ZNF3, ZNF311, ZNF329, ZNF33B, ZNF407, ZNF414, ZNF423, ZNF426, ZNF428, ZNF432, ZNF480, ZNF484, ZNF501, ZNF507, ZNF512, ZNF518A, ZNF519, ZNF551, ZNF552, ZNF586, ZNF587, ZNF597, ZNF610, ZNF618, ZNF619, ZNF660, ZNF678, ZNF691, ZNF692, ZNF695, ZNF711, ZNF726, ZNF74, ZNF782, ZNF791, ZNF816, ZNF830, ZNF875, ZNF93, ZNHIT1, ZRANB3, ZRSR2, ZSCAN23, ZYX
